Source: Rummagene, which extracts columns of genes from supplementary tables. Genes are given as human symbols even where the study used another organism, and not in the table's order.

Genes (7): SNIP1, ERI1, RPL10L, TDRD7, PPARGC1A, POP1, CAPRIN2
Column: cmar-13-7709.nxml--RBP_Name
Caption: while RPL10L, ERI1, POP1, TDRD7, SNIP1 and PPARGC1A were protective factors (HR < 1) (**Table 2**)  Seven Prognosis-Associated Hub RNA-Binding Proteins (RBPs) Identified by Multivariate Cox Regression AnalysisRPL10LERI1POP1CAPRIN2TDRD7SNIP1PPARGC1A

Paper: PMC8517423
